Source: Rummagene, which extracts columns of genes from supplementary tables. Genes are given as human symbols even where the study used another organism, and not in the table's order.

Genes (1985): YY1, YJU2, PPIAL4G, ZNF593, RPL5, SMAGP, WDR1, RPL23, CRKL, SNU13, NDUFS8, UROD, SCNM1, TIPIN, POM121C, GINS2, UBAP1, PRPF3, NCAPG2, XRN2, TIMM13, MRPL36, SEC13, POLD1, RNF113A, FBXW11, MED27, GPATCH1, UTP25, TOMM40, NUDT21, SF3A3, POLR2G, ZNHIT3, CTU1, PRPF39, PTPN23, MRPL28, NCOA4, UTP18, NDUFAF4, SAP30BP, GINS4, DDX24, CDCA8, BANP, CCNH, ATP5PD, METAP1, SNRNP200, MED10, POLR2E, ALG1, PRCC, CCT2, MED12, XAB2, RPP21, EXOSC6, NRF1, FBXO5, AQP7, CENPK, VPS25, ZNF468, DAD1, SNUPN, NPAT, H2BC15, PIP5K1A, MFAP1, H3C8, OLFML3, NBPF3, MYO1H, ECD, TADA2A, NOP56, SNRNP48, NCBP2, SNRNP35, ADAT3, GPR61, EXOC2, SLC3A2, TOMM20, LAMTOR4, RPS19BP1, RNMT, PAXBP1, RNF20, CARS1, H2BC11, TCP1, SUPV3L1, SGO1, VTI1B, GTF2B, PDPK1, MEIOC, MRPS31, ANLN, PRPF4, HAUS7, PSMG3, CIT, SAP18, TOX4, TONSL, KPNB1, FPGS, NCKAP1, RBX1, BMS1, COX7B, CDK9, MRPL41, FAU, DYNC1I2, SKP1, SON, ELAC2, ZRSR2, HAUS6, RBMX2, PPP4C, DHX9, RFT1, DHX8, CENPM, ATP6V1E1, RAB6A, UQCRQ, CRCT1, ALG13, EDC4, UTP6, USP10, PYM1, PMPCA, THOC3, IMPDH2, STRAP, CTAGE9, SF3B3, CTDNEP1, CCDC12, CHMP2A, XRCC3, INTS11, NUP160, NKAPD1, RPP30, PPP1R7, INTS9, IPO7, INTS12, VARS2, LONP1, ZNF830, ACLY, ZNF207, TRAIP, AURKB, TLN1, KIN, PTPA, SKA2, SAMM50, VPS54, PRKRA, WDR12, SRP19, USE1, GATAD2A, NOC3L, THOC7, RPL6, TRIM37, LAMTOR2, STARD7, CUL3, MOB4, NME2, PPRC1, EIF5, NAA35, NUP50, UBE2C, DTYMK, HSPD1, NIP7, EIF3E, LTV1, MRPL53, COPG1, ZCRB1, KANSL1, C9orf78, DDX56, CTPS1, YBX1, ORC4, MED8, DCTN5, FNBP4, YPEL1, DNAJC11, GTF2E1, CSTF1, PFDN5, LIN54, PGS1, BNIP1, PIK3R4, UBA5, SRRM2, PPP6C, SUGP1, GON4L, PRC1, RPS3, POLR1A, CEP85, TAF7, CDC42, TRAPPC4, MRPS6, USP36, DCTN6, RTCB, RPL17, ANAPC1, NOL11, DUT, PSMG4, XPO1, CFAP20, EEF1A1, COG1, GEMIN7, MT1E, NCAPD3, DR1, CHMP3, MST1, EMC7, ICE1, EEF1B2, CNN2, SIN3A, WAC, MANF, ARFRP1, DHX16, PPP1R14B, HIRA, RBMX, H2AC8, SPCS2, ERCC2, COG8, UTP14A, H2AZ1, LENG1, NOPCHAP1, PTPMT1, RUVBL2, LSM2, AP2M1, NFRKB, DENR, NAA25, H2BC3, TRMT5, CDC42SE1, RPAIN, SNAPIN, IFITM3, COPB1, RANGAP1, TUBG2, RINT1, MT1B, NUBP1, RMI1, RBM10, WDR36, TIMCC, VPS51, RFC4, NPM1, SNRPB, EXOSC3, INCENP, GNL2, ESF1, NDUFA11, COPS4, RBM42, EXOC8, ARPC3, PRDM10, RPN1, RPL4, TIMM29, MRPL57, POLR1E, SPRR2G, IPO11, H2BC4, SNRPG, EXOSC8, ZRANB2, PGAM1, RTTN, TAF5, TFDP1, RPSA, TSLIG1, NOP53, CADM4, NOP9, ABCB7, PRORP, RPS14, HSD17B10, NDUFA6, VMA12, MIS18A, MED21, NOL8, TEFM, TRAPPC11, RPLP2, NSF, PPIE, KRT8, POP5, ZFC3H1, RPS7, HAUS2, USP8, PAICS, GCN1, POLR3A, TUBGCP5, EIF2B2, HCFC1, BRCA2, TCF7, ACTL6A, SRP14, WDR24, AHCY, RPL7, ZMAT5, NUP214, VPS16, POLRMT, COX6B1, RBBP4, ILF2, SCD, H3C11, RPS21, UQCR11, SNRPB2, ELOB, RIOK1, COPE, GTF3C1, YKT6, COPA, UNC50, YAE1, INTS14, RAD51, NUDCD3, U2AF2, SF3B1, TNNT2, NOL9, GMPPB, CHD4, SNRPD1, RAD9A, RGP1, UTP20, RBM25, FAM32A, RAD51D, EXOSC7, MPHOSPH10, KAT5, UBA3, CPSF3, RPS6, CCDC137, TTF2, CINP, PRRC2A, TBC1D28, EBNA1BP2, PMF1, SLC39A7, MRGBP, NEDD1, RPUSD4, TAF12, EIF4B, NUF2, DDX3X, PPIL1, AP2S1, PISD, CXXC1, HSCB, H2BC9, MT1A, PYROXD1, BCCIP, AHCTF1, CHAF1A, H2AC7, PRPF6, PDCD11, LYRM4, CPSF6, NDUFAF1, RPL13A, PSMD13, UBE2M, THG1L, NOL10, TFAM, RSAD1, ANAPC2, COG3, SLC35B1, RPN2, EIF3I, UFM1, H1-2, WDR75, SUPT6H, PHAX, OGT, MRPL19, RPS25, TPRKB, EIF2B5, VPS18, ABCE1, TTI2, NASP, RCC1L, TRAPPC3, HIGD2A, PPA1, ILF3, WARS2, USPL1, THAP1, RPL3, NDUFAF8, TOP3A, CPSF1, PWP2, SRP68, EIF2S1, MRPS7, SF3B4, CNOT9, RSL1D1, MYC, CSE1L, MDN1, TAF13, WDHD1, TOR2A, PNKP, ZNF559, CEP131, MRPS12, SRSF7, METTL1, TAF1B, GEMIN8, LIN52, H3-3B, RRS1, TLK2, WDR46, IFNL2, RRP1, RBBP6, DNLZ, RHEB, AAMP, NOL12, HUWE1, PPAN, RPS20, CLK2, NDUFB10, CHTF8, ATP23, NELFB, NAPG, KIF18A, MCM3, ATP6V1A, INTS5, FSAF1, CKAP5, PPP1R2, C19orf53, MCM6, COPS8, USP37, TIMELESS, DPY19L2, EIF1AD, CLP1, DROSHA, TBCE, H2BC21, POLR3F, SF3B2, ERH, FCF1, VMP1, PWP1, RPL35, H2BC18, NFATC2IP, GUK1, NGDN, CYCS, CHMP7, POTEM, MED11, BUD31, PLA2G10, NCAPH, KLHL11, SPRTN, LSM10, DDB1, PCBP2, EIF2B4, MCM2, RBM17, DBF4, CCND1, RPL34, GTPBP4, MRPS27, SMG7, BRF1, NUP88, TSG101, XRCC6, TRA2B, PPWD1, MRPS24, GTF3C5, HMGA1, EIF4G2, KRT86, GTF2A2, INTS6, INTS4, NUP205, ZNHIT1, ORC6, COPB2, UBA52, HINFP, CDC6, SERBP1, EIF4A3, ALG2, CHERP, TRIM48, SMG6, RRP12, HYOU1, POLR3H, POLR2I, PC, SLU7, SETD1A, SDAD1, SART3, RSRC2, NUP43, DYNLL1, PSMB5, ISCU, RNGTT, POLR3K, SMC6, POLR2K, PRP4K, DDX59, PSMD4, HSPA8, EIF3A, HMGN2, YARS1, SARS1, HAUS8, EIF3D, TMEM258, VPS37A, DDX47, FDPS, RPS5, HDAC3, CHMP6, ABCF1, CCT8, AFG2A, NDE1, DHX33, SMNDC1, POTEG, SNAPC5, RPS28, CENATAC, DIMT1, SCAP, CUL1, SARS2, WDR70, H2AC17, RPS11, PDRG1, IFITM2, NUP133, UPF1, PDCD7, FOXD4, RFC5, UBTF, RABL2A, TCERG1, CTU2, RPE, UFD1, MED30, SUPT4H1, SBDS, PA2G4, GTF2A1, BTAF1, NDUFAF3, COPS6, NOL7, HARS1, PDCD2, MICOS10, STX18, AARS2, ZC3H18, KMT5A, KAT8, PPP1R10, TARS2, CA5A, RBM39, SMC1A, DDX20, VPS72, NUP93, TNPO3, DIS3, BUB3, SNRNP25, EIF3F, EIF1, SETDB1, RPAP3, TELO2, TSEN34, RPL30, RPL18A, HAUS4, LSM7, MRPL32, EMC4, CCDC59, TTI1, NUP155, SARNP, WDR43, RIOK2, PYURF, POP1, MIS12, DARS1, MRPL12, RPL10A, DDX10, LARS1, MED9, EIF4G1, CDC123, RBM48, OTOP1, EIF6, CHEK1, PSMB6, DHX36, SRP72, POLA2, NDUFB8, RPS12, CFC1, NUP107, EFTUD2, H2BC17, SEC61B, POP7, HAUS1, WDR74, MRPL55, ACTG1, ELP3, PFDN6, DNAJC8, PLK4, NVL, ATP5PO, BCAS2, TANGO6, CFL1, VDAC1, ZPR1, SYMPK, SDHAF2, BDP1, HSF1, PPIL2, PRPF38A, SEH1L, NOC4L, ATP5PB, SMR3B, MAD2L1BP, CDK1, TSR1, COA5, KANSL2, CDC40, DDX21, SDHD, ANAPC5, SYVN1, NAA20, TSPYL5, CAP1, RPL22, PRPF31, UBB, CDK4, NISCH, LILRA6, DNTTIP2, ZCCHC9, NOP2, NUTF2, STIL, CFDP1, WDR82, GRWD1, MVD, CHORDC1, CACNB3, VARS1, BRF2, INHBE, ARGLU1, NDUFB4, CENPI, PSMD14, GBF1, SOWAHC, PHB1, MRPL24, VRK1, OXA1L, NOL6, PCID2, LSG1, SS18L2, GABPA, ING3, PRPF19, CTCF, NAA10, UQCRFS1, MRPS28, PTMA, PAM16, ELP6, PI4KA, SUPT5H, RPLP0, KIF11, PCYT1A, NFYB, ARMC7, HTATSF1, SNW1, PABPC1, EIF3G, SNRNP40, MED7, PPP1CB, H2AC11, RPL19, NAA30, RPL8, CCDC107, HNRNPM, NSUN4, LCE3A, RPL21, LCE2B, DNAJA3, DDN, LAS1L, NSMCE2, UTP4, TMED10, ORC1, CD8B, TUBA3D, SSU72, ARID2, RPS23, HEXIM1, GPKOW, ACTR2, POLD2, RPL15, MRPS35, MRPL21, COX17, NDUFC2, MED6, E4F1, VPS33A, TFRC, VIRMA, MRPL34, NCAPG, DDX55, ANKLE2, UTP11, TAMM41, TOE1, RPS18, MED17, GMPS, DCTN1, SEC61G, ACTR8, SNAP23, EXOSC10, TPT1, CNIH4, RHOQ, BRD4, PSMG2, CDC37, TBL3, PHF12, HMGCR, ARPC2, UPF2, INTS3, SLC9B1, CWF19L2, SDE2, DNAJC9, KIF4A, EIF2S2, KLC2, COPZ1, BCLAF1, UBE2D3, TUBGCP3, POLA1, DDX39B, MED20, MRPL16, IARS1, COASY, NLE1, GEMIN4, KATNB1, UTP23, MRPL18, RPL11, RAE1, SPDL1, POLR2B, RPL18, MRPS18B, NUS1, MRPS25, LRRC37A3, JAZF1, GAPDH, AQR, UBE2I, RPLP1, CMPK1, EPOP, RPL12, MEAF6, WDR25, MAD2L1, RPS24, FXN, TMA7, UQCRH, WDR33, KIF20A, RANBP2, DDX46, HNRNPK, MMS19, DCTN4, TOPBP1, PRPF8, SBNO1, MED22, SUDS3, NMD3, GPS1, DTL, ISG20L2, BUB1B, SF3B5, PLK1, CLEC18C, CDC7, PGGT1B, SCG5, MRPL9, WDR26, INTS7, PIK3C3, METTL14, DNAJA1, CHCHD2, UGT1A6, CDT1, PPP1CA, ICE2, AURKA, EXOC1, COPS2, INO80, EXOC3, TIMM44, DUXA, BYSL, SUGT1, DYNC1H1, CTDP1, TAF2, DCTN3, PDAP1, CDK2, COG2, MTG2, COQ4, YEATS2, MRPS2, PPP1R11, CRCP, EXOC4, SPOUT1, ACTR1A, ORC5, MFN2, BUD23, CHCHD1, MNAT1, SKP2, EEF1G, PSMD3, NELFCD, TRMT10C, MTOR, GTF3A, NARS1, NKAP, DMAP1, PNPT1, SF1, NDC80, ELP4, INTS10, ZBTB11, MRPL10, CSNK2B, TUBA1B, OSGEP, RRAGA, RPL27A, WDR55, THOC2, YPEL5, MRPL54, ENY2, PPIA, TPX2, URM1, NELFA, SAE1, URB2, TUBG1, CYC1, ATP5F1B, HNRNPU, LRPPRC, GTF2E2, CHMP4B, NCBP1, RPS16, RPL36AL, URB1, HAUS3, TTC1, MLST8, INTS2, MCM5, EXOSC1, SRCAP, TIMM22, TUBGCP2, MIS18BP1, CDC23, NUP62, GNL3L, MED1, METTL16, TAF8, PSMC1, ZC3H13, SRSF6, KNL1, CHCHD4, MRPS10, CENPN, VBP1, SASS6, CHAF1B, CFAP298, SCYL1, ZNF236, SMU1, EXOSC2, H2AX, CCT3, ZBTB35, RPA1, DNAJC17, SEC16A, GET3, CDK7, ZBTB17, TRNT1, MT1H, SNRNP27, SMC5, CYP4F2, NRBP1, MED28, SRP54, RPL37, TUT1, DAP3, GTF2H3, BIRC5, TMED2, POLR2L, HSP90B1, GEMIN2, YEATS4, RPP14, PTCD3, HS6ST1, DHPS, NUCLEOLIN, METAP2, PREB, MRPS21, EXOSC9, PSMA6, VCL, USP39, POLR2D, VPS35, MRPL49, PELP1, ALX3, PSMC4, POLR2F, CIAO2A, IK, TRAPPC8, FIP1L1, DDX11, PSMB2, TOP1, TBCD, QRSL1, H3C13, RPL14, BCS1L, TBCB, PLRG1, NUP54, CCNA2, NUDC, ZNHIT2, ERCC3, POLR3D, TAF1A, ANAPC13, PKMYT1, EXOC5, PSMD2, CTR9, PSMB7, CDC73, SOD2, RPL7A, HMGCS1, ZC3H3, SPC24, BCL2L1, NDUFS5, AATF, POU5F1B, MMS22L, SENP6, RFC3, CWC25, SKA3, RPL37A, NAA50, PSMC2, POLR1G, HSPA9, PPP4R2, RAC1, ETF1, RBM14, GABPB1, POP4, RPAP2, PSMC3, SRSF11, SRBD1, MCM10, FTSJ3, INO80B, RBM28, SKIC8, PSMD12, FARSA, METTL3, RBM8A, BTF3, NOP10, TOP2A, FEN1, MRPL39, TSFM, DDA1, PSMD6, UBR5, DHX38, H2AC4, DHX15, LENG8, LCE5A, RPTOR, MAK16, SMG1, KANSL3, POGZ, CCNB1, AURKAIP1, USP17L5, PTPN11, CLSPN, HARS2, DNM2, VCP, TXN, CENPW, RNPC3, BUB1, RABGGTB, SMC4, ELP1, RAD51C, TAF1C, SART1, POLR1B, MRPS11, RACGAP1, VPS52, COX11, DGCR8, RPL9, UXT, TAF1D, PSMA4, SPAG5, VHL, ACTR6, RRP9, NOC2L, MYBL2, FECH, CLASRP, TUBGCP4, SRP9, THAP11, RBBP8, UQCRC2, MRPL23, CENPT, NUFIP1, H2BC13, RFC1, AK6, RACK1, LSM6, CIAO2B, GAR1, CCT6A, ATP6AP2, DNM1L, ACTR10, ATRIP, POLE, NDOR1, ORC3, SNRPE, HSPA5, BAK1, XRCC5, SNRPD2, PSMB4, POLR3E, MRPL38, SRSF3, GFER, NSA2, PTTG1, TTC27, ALDOA, SOD1, NDUFA2, PNN, NEDD8, ATP6V1G1, DHFR2, PNO1, UBC, OGDH, ADSL, ZNF658, MEPCE, TEX10, USP7, BRIX1, CUL2, KCNJ12, RPS19, RPL38, RPS10, RPL35A, MED14, ROMO1, NSMCE3, TTF1, SRSF2, DPAGT1, ATP5MG, ISY1, CDC20, NELFE, BRCA1, NHLRC2, H2BC5, PSMA5, COX6C, ACIN1, WDR77, EIF1AX, CAMLG, TIMM23, SF3A1, COA7, PARS2, NBAS, PELO, PSMB3, PNISR, TFIP11, LCE2A, COPS5, THOC5, ACTR3, NDUFAB1, EMC3, MRPL35, RARS2, CCT4, MCM3AP, STX5, IMP4, EIF3J, CPSF2, SSB, SNIP1, REV3L, TSEN2, DCLRE1B, TXNL4A, SNF8, CMTR1, MARS1, MRTO4, UBE2L3, BPTF, TPR, DPH3, TAF6, PSMG1, KARS1, COQ2, PAF1, TRIAP1, ACTB, NIFK, LRRC37B, TTK, SSRP1, TCOF1, TIMM9, H2BC7, PCNA, NDUFA13, NSL1, NOP14, CCNK, ATP6AP1, RCL1, LTO1, EIF3H, POLD3, PSMD1, MRPL27, BORA, SRSF1, BRD8, SETD2, METTL17, LST1, GLE1, MAGEA6, RPL7L1, MAT2A, LSM4, RUVBL1, H2BC12, C18orf21, LETM1, EIF4A1, RPS4X, SFSWAP, RPS27A, RAMAC, MED29, SAP130, CNOT2, THOC6, EWSR1, PRMT1, KTI12, CPSF4, DDX52, GINS3, UTP15, CDC26, RPL24, RAD17, CSNK1A1, MAD2L2, NMT1, MASTL, CDC27, TUBA1C, TICRR, TOMM22, GTF2H2C, MAGOH, GSPT1, RNF123, ATF4, RPF2, VPS41, GRPEL1, TIMM8A, SMARCA5, RASA4, NAF1, AFG2B, NOP16, UBE2N, H2AC15, EEF2, HJURP, RBMXL1, DDX49, MVK, ARF4, RABGGTA, MRPL58, CEP192, EMC1, GPN3, ATP5F1C, TARDBP, WDR5, COG6, SHQ1, DONSON, TINF2, TBCC, CIAO1, CENPE, GGTLC1, RPS8, DDX1, IPO13, SNRPC, SEM1, FARS2, XPO5, PMPCB, PES1, NPLOC4, CCDC43, SNRNP70, PAFAH1B1, MCL1, MRPS14, HSPE1, NFYC, YTHDC1, AARS1, H2BC8, PPP1R12A, PPP2CA, MED18, ECT2, NDUFA8, CHTOP, ELOC, KIF14, ELP2, SPC25, SKA1, WDR18, CHMP5, ANAPC10, DDOST, ATP6V0B, PDCD5, CRNKL1, MCMBP, ISCA2, DNAAF10, SF3A2, ATR, BACC1, TTC4, NUP153, TXNL4B, PSMB1, GINS1, PSMC6, RPF1, CCDC174, SNAPC1, HNRNPL, COG4, PHB2, TSEN54, WTAP, RPA3, RPL26, POTEI, PGAM4, TARS1, FBL, EP400, GTF3C4, H2AC16, GNB1L, TRRAP, PGK1, PRKRIP1, HNRNPC, EIF2B1, LAMTOR3, SNRPA1, RFC2, ABT1, ESS2, RNF8, DHFR, CDCA5, RPS2, YJEFN3, NDUFB7, UTP3, ADAR, GTF2H4, PRMT5, OSBP, DDX54, VMA22, CDC45, TBCA, ATP5ME, SEC61A1, PRELID1, GTF2F2, RPL36, RPL32, EIF3B, SPDYE1, KDM8, H2AC20, SRPRA, TMEM183A, IARS2, ZNF492, OPA1, PPP1R8, MED4, ESPL1, FNTA, LCE1E, RPP38, HEATR1, IGBP1, YRDC, DSN1, ARIH1, DDX41, MYBBP1A, MED31, EIF2S3, CDC25A, ATP6V1B2, SDHC, MRPL33, ZNF141, DKC1, SUPT16H, SYS1, CCDC86, MSTO1, SMC2, ZNF85, SRPRB, RTF2, SRFBP1, LSM5, SRSF10, VPS13D, POLE2, RBBP5, SLBP, BUD13, NOLC1, TRAPPC1, DYNLRB1, PSMD8, MRPL45, PAK1IP1, PSMA7, MRPS22, KRR1, WARS1, DDX6, H3-4, ATP6V0C, PSMA2, RPS29, NDUFV1, VPS28, EIF2B3, NFKBIE, MRPS5, NUMA1, TERF1, RNF4, LUC7L3, RBM19, EXOSC5, SNAPC4, ATP5MF, TFB2M, MCM7, POLR1C, CIAO3, DDX42, CDK12, AIRIM, GRB2, PGD, CWC22, RPL23A, CACTIN, ACO2, CRIPTO, SRF, FARSB, PRPF18, NAA15, GPX4, ZNHIT6, PSMD11, CIAPIN1, DICER1, ATP1A1, FDXR, RTEL1, UBA2, HAUS5, GTF2F1, CEBPZ, NACA, CCT7, NCAPD2, ALG14, RPL10, NHP2, CCT5, GTF2H1, BARD1, PHF5A, LSM11, SNRPF, BOP1, ATXN10, AIFM1, H2AC12, URI1, PRAC1, MAX, ATP6V1F, RPA2, XRCC2, AKIRIN2, SUMO2, EFL1, GFM1, DDX18, GJA3, GEMIN5, TEN1, MAU2, COX7C, ZNF574, RIC1, NDC1, EIF5A, RTRAF, ANAPC15, POLR2C, CD2BP2, DHDDS, EAPP, TPI1, SCFD1, GPN2, ATP6V0D1, CNOT1, MRPL50, INTS15, PTBP1, CNOT3, NSMCE1, RAN, MBTPS1, MKRN1, UQCRB, SPATA31A6, SLC25A3, RARS1, WBP11, COX6A1, OSTC, CSTF3, ARPC4, ZNF730, U2SURP, PFDN2, CENPL, YARS2, RPAP1, CDAN1, TUBGCP6, MRPL43, MLX, MTREX, NAT10, PRPF40A, MCM4, RPS9, TAF10, SPRYD4, DRAP1, NUP35, EIF3M, DOHH, POLR3C, EIF3L, ATP5F1D, CRLS1, TRMT112, SNRPD3, SGF29, EEF2KMT, RRM1, ARCN1, RELA, NCAPH2, ARL2, NRDE2, MBTPS2, KCMF1, CAPZB, WDR83, GAK, LCE1A, EXOSC4, SNAPC2, GEMIN6, PABPN1, SMARCB1, MRPS26, RPL27, IPO9, PPP2R3C, CDC5L, NUP98, NFS1, FDX2, CENPA, POLR1F, GPN1, NDUFS2, ALG11, ALYREF, PSMD7, SMG5, SYF2, PSMC5, SRRM1, TBP, ATP2A2, COX5A, SSBP3, SRRT, TSR2, TRPM7, TIMM10, RNF168, DNMT1, PSME1, TAF1, DCTN2, PPP1R15B, AFG3L2, CLTC, JMJD6, ZNF676, MRPL17, FBLIM1, PRELID3B, XRN1, TGS1, KRABD5, RPS15A, STRIP1, MRPL14, ELP5, RAB1B, PRIM1, UBL5, RAD21, POLR1H, CDIPT, TKT, DPF2, MRPL4, SACM1L, TRAPPC5, GSDMA, GARS1, MRPL37, NAE1, SEC63, TUBB, ANAPC11, HAMP, H2BC14, NOB1, SLC39A10, ZNF335, CELSR2, RPP40, NXF1, PPAT, ZMAT2, AGAP6, RSL24D1, HNRNPH1, DDX23, MRPS16, NUP58, SLC7A6OS, CDC16, RRP7A, COPS3, ATP6V1D, CCNL1, PUF60, MRPS23, RRN3, DHX37, HGS, RPL31, GNL3, IMP3, SPTLC1, ZC3H8, PKM, POLR3B, SURF6, INTS8, WBP1, KDM2A, GMNN, SFPQ, PRPF38B, RNPS1, WASHC2A, FNTB, UBR4, COX5B, PPIL4, NAPA, RCC1, MAP1LC3B, NDUFB9, RPS13, RBM22, MED19, LSM3, DDX51, RPL13, COXFA4, INS, SNAPC3, WDR7, MOCS3, ZNF407, EIF4E, DBR1, ATP6V1H, HAPLN2, C1QBP, WEE1, CLCC1, PSTK, NOP58, NUP85, RPL28, PSMA1, POLR2H, CTNNBL1, GLRX5, DDX5, NDUFB3, RMP64, YJU2B, USP9X, PRAMEF18, GGTLC2, ELL, MRPS34, CCAR1, NUBP2, KIF23, TMA16, MTPAP, GGPS1, RRP15, CLNS1A, WDR3, OIP5, GOSR2, TP53RK, GTF2H2, UBA1, PFN1, SMC3, USP5, NOM1, POMP, MZT1, UBQLN4, BANF1, SMARCE1, PTK2, ATP6V1C1, PCF11, RTF1, GTF3C2, HRK, GFPT1, INTS1, LRR1, PSMA3, MTBP, THOC1, DPH1, MCRS1, GTF3C3, TACC3, RNF40, UQCRC1, ATP5F1A, MRPS18A, WNK1, NPIPA5, HYPK, BAP1, MARS2, ATL2, MED26, CENPC, H2AC6, PPP2R1A, SPCS3, H2BC6, RPL36A, PCBP1, MSL1, DDX27, ANAPC4, PFDN1, RPS15, ZWINT
Column: 12864_2021_8129_MOESM1_ESM.xlsx-FiPer_AUC-Gene

Genes (1896): MRPL24, POP5, RPS19, DDB1, NSMCE1, PFDN5, CDC16, CWC22, INTS1, NCAPG, TANGO6, SRP19, PTPN11, DNTTIP2, BCS1L, COPS2, ARCN1, INS, PPP4R2, SNRPE, NCAPD2, IFITM3, TAF12, RTCB, DYNLRB1, AURKAIP1, MZT1, TOP2A, ARPC3, EXOC5, ALYREF, NAA50, DHX16, GMNN, OTOP1, RMP64, HMGA1, DNAAF10, RPL24, NOPCHAP1, METTL14, ARPC4, CNOT2, EIF5A, HJURP, KNL1, PSTK, ALG14, NDUFB3, EEF1G, KLC2, NDUFA2, KRT86, EMC7, ATP6V1H, MEPCE, CUL3, MRPL39, BTAF1, EIF4E, WDR25, RANGAP1, GMPS, SKIC8, UTP23, SPAG5, TFB2M, PMPCB, MED20, RUVBL1, SRPRB, NDUFA11, ERCC3, SOWAHC, UFM1, ATXN10, GRB2, FDX2, GNL2, EIF3M, VARS2, NUP93, DHFR, PLA2G10, MCM3, TOMM20, YKT6, TSFM, LYRM4, VMP1, MRPL37, GTF2F1, GGTLC1, CHAF1B, MOCS3, IGBP1, NEDD1, MTG2, DSN1, NOC3L, EXOC3, EIF4A1, MRPL4, TEX10, DHX38, CCDC137, UBB, RRM1, ATR, EXOC8, REV3L, MED21, SYS1, CNIH4, DROSHA, TNNT2, GMPPB, WDR82, WDR3, ATP6V1B2, SEC61B, MCMBP, ATP23, SNU13, POP4, RBMX2, RUVBL2, PSMC1, CDC26, TARDBP, SRSF7, POMP, RPS21, MRPL54, DPF2, SUPT6H, DDX27, RPL18A, VPS16, UTP20, TMEM183A, DCTN6, ACTR3, PSMB2, NDC1, BRF1, ISG20L2, FARSA, GTF3C1, PSMC3, STIL, IARS2, ANAPC10, FBXO5, TRAPPC1, YBX1, SBNO1, SART3, RPS13, PPA1, TMED10, MRPS10, RACGAP1, PCNA, CHCHD2, IPO9, HIRA, USP37, RPS24, USP8, MT1E, CHD4, MRPS24, SMG6, PSMD7, WDR26, CADM4, ZC3H8, RPL23, BOP1, RPL15, TLK2, EXOSC5, EXOC4, YPEL5, NDUFB10, WTAP, MAGOH, USP5, PPP1R14B, SEC16A, RNPS1, SSRP1, CDC23, TUBA3D, TUBGCP5, DIS3, KIF4A, RPF1, SMARCB1, SEC61A1, CRKL, PFDN2, AHCY, NUP214, MMS22L, CFAP20, PELP1, PRP4K, TUBGCP6, NELFCD, ACTB, UTP15, BCAS2, CHAF1A, MIS18A, UQCRH, FDXR, DHPS, MRPS27, RPA2, CCDC43, MEIOC, NCOA4, UBC, TXN, POLR3E, USP9X, NAA35, IMPDH2, TADA2A, WAC, MAX, MLST8, VPS18, TTF1, BRCA2, PHB1, GTF3C2, SF3A3, ZC3H13, PSMB6, MAT2A, MKRN1, ACTG1, NDUFB8, RPL37, PRPF3, RPUSD4, INTS3, ACTR6, SEC13, TBL3, EIF1AX, SMG5, BRF2, MRPL21, RPS15A, POLR3C, COX6B1, GFER, MED27, SRP54, GINS3, DDX11, GJA3, UTP11, RPS10, SNRNP40, DDX49, PRPF4, SNF8, GATAD2A, PSMA4, MCM10, RARS2, VRK1, RPL6, NDUFC2, RPL36AL, TBCA, RABGGTA, UBE2D3, LAMTOR4, ORC1, RPL26, LSM2, RRP9, AARS2, ISCU, MRPS22, RCL1, CDK1, TUBG2, CPSF6, UTP18, CCT4, RPS2, CHMP5, MRPL33, TIMM23, FNBP4, GSDMA, TMED2, RTEL1, SF3B2, ATP6V1E1, USPL1, SGO1, POTEG, KRT8, NCBP1, RPL30, NDOR1, NCAPD3, PPP4C, SYMPK, RPP38, DDX51, METTL1, TIMM29, ROMO1, BTF3, ALG11, COPS4, POLR2K, ZWINT, PSMC2, ZNF559, EIF3G, MED18, PRCC, PSMD12, RELA, THG1L, DDX42, CACNB3, TAF5, BMS1, POLR3A, UTP4, GTF2E1, TERF1, SYVN1, ATP6V0B, SNRNP200, EXOSC10, MT1B, CHTF8, NDUFB7, TTF2, STX18, NMT1, LSM5, VCL, RBM42, DOHH, MRPS18B, PRPF39, ZNF830, TEN1, CDIPT, HAUS6, DRAP1, AP2S1, PA2G4, NUFIP1, MCM7, LILRA6, NUP153, RANBP2, ZMAT5, EIF2B1, COASY, MCM4, UPF2, BRIX1, ZNF730, VPS25, CTU1, CCNH, BAP1, MED10, RTF1, DNM2, RMI1, SMC3, TOP3A, ZNF335, DPY19L2, NOP56, CDC45, WDR1, EIF3J, RBM25, UBA3, RRN3, CMTR1, URI1, SNRPG, TBCB, HAUS3, SNRNP70, MRPS11, GPN3, HNRNPU, CCT6A, NUDT21, SCD, RPL28, EIF1AD, TBCC, GGTLC2, PRKRIP1, CCT3, SNRPD3, MRPL43, TRAPPC3, VPS13D, AGAP6, HAMP, TXNL4A, RRP12, MSTO1, PHAX, SRBD1, GEMIN7, RPSA, TAF1A, USP7, MRPL9, SERBP1, MST1, HIGD2A, IMP4, CRCP, SPDL1, SARNP, XRCC6, NPAT, ORC5, DDX59, SIN3A, USP36, ZNHIT3, WEE1, VMA12, MED31, RSRC2, LIN54, NDUFA8, RPS14, XRCC5, ZRANB2, GTF2A2, HNRNPH1, CENPA, KRR1, RPL7A, TAF10, ZNF593, GRPEL1, PPP6C, TLN1, NOL12, MRPL23, ZBTB35, SRFBP1, PSMD2, INO80, NASP, MSL1, ACTR10, RTTN, EAPP, PFDN6, PRPF40A, CCAR1, DAP3, FSAF1, EEF2KMT, RNF168, RPAIN, BRCA1, SAP18, DCLRE1B, SMU1, PMPCA, MT1H, NAA20, PYROXD1, EIF4B, PSMD3, RBM14, CLASRP, SF3B3, NAA10, ESPL1, RNGTT, RPS18, PYURF, MAD2L1, ACTR2, TPX2, TCOF1, RHOQ, POLR2H, NHLRC2, DCTN2, NFYC, RPL17, MRPL12, RAB6A, TOP1, RAD9A, TP53RK, RNF113A, PNISR, CCT5, AIFM1, ESF1, COG3, CDC42SE1, POP7, SON, ICE1, METTL3, DDX5, MCM3AP, MNAT1, SDE2, CLK2, COPA, NDC80, PSMA3, HMGN2, CDK9, PDCD2, ZNF85, SKA2, RPL18, CHMP2A, OPA1, LENG1, SNAPC3, VPS37A, RPL12, LIN52, NDUFV1, EIF2B3, HEXIM1, METTL17, NOLC1, CINP, SF3A2, RSAD1, NOL7, GTPBP4, ACTL6A, OIP5, NAA25, BUB1, PSMA5, DNMT1, DDX46, SMARCA5, INTS9, TAMM41, PTPA, TINF2, ATP6AP1, MED4, SNIP1, MCM2, TUBG1, PSMC6, RCC1L, CHMP4B, GPATCH1, METAP1, RBM22, OGT, MED7, ACTR8, UROD, CENPM, SNRPA1, CIAO1, CPSF1, COG6, RINT1, POLD2, POLR1F, ANAPC13, RPAP2, VPS54, TUBB, LCE5A, THOC3, EIF3I, MPHOSPH10, DCTN4, CFDP1, NDUFAF3, WBP1, MRPS34, SAP30BP, FCF1, CEP192, CACTIN, ZCRB1, CCNK, EIF3F, UBE2L3, TRMT5, RPL13A, NOP58, DDOST, PAM16, LCE2A, SSBP3, SKA3, ZNF236, CDC40, C19orf53, MASTL, DHX33, RRP1, NOM1, RBMX, PNKP, TPRKB, FIP1L1, MRPS28, MIS18BP1, WDR33, ORC6, NFKBIE, PDAP1, SPTLC1, EBNA1BP2, LST1, BUB1B, CD8B, ZFC3H1, BARD1, LAS1L, THOC1, TBP, PCBP2, KRABD5, SETD2, GAPDH, TUBGCP3, USP10, TMA16, RAD51D, CHORDC1, CDC6, POLR2B, GEMIN5, TBCE, CCDC59, KIF18A, SNRNP27, RFT1, NSUN4, SRRM1, TSR2, GNL3L, PTMA, EXOC2, DBF4, NAE1, MED17, ILF3, TSEN34, KIF14, GTF3C4, TUT1, PPP1CB, CHEK1, NELFA, NOP2, RPS5, UBQLN4, TRMT112, METTL16, ORC4, GEMIN6, TTI1, THOC2, PWP2, KIF11, POLR3D, POLR3H, RPL27, ATP6V0C, SMNDC1, INTS10, LSM6, SNRPB, NCBP2, MMS19, MRPL16, SMC2, SNAPC1, EIF3B, RNF123, GFM1, ATP6V1F, GSPT1, TTI2, RBBP5, POTEM, NUMA1, RPL13, OGDH, PRPF38B, U2SURP, RSL1D1, THOC6, IFNL2, GINS2, COG1, MEAF6, RPL7L1, CENATAC, NFRKB, MRPS31, DDA1, GINS1, NELFB, DDX24, RAN, SNUPN, ANAPC4, YPEL1, ACLY, ZNF658, SUMO2, NFYB, SLC39A7, RBX1, NVL, PSMD14, SSU72, DDX1, COG2, UBE2M, UPF1, SEH1L, SPC25, MRPL50, MRPL53, SMR3B, TOR2A, SDAD1, FNTA, ENY2, RPL7, RPF2, DICER1, RPS28, EIF3A, RRP15, RPL3, MRPL55, VHL, PRAC1, WDR7, RIC1, MOB4, SPC24, POLR1A, CDC42, PGAM4, NOL9, VCP, ATF4, SEC61G, CDK4, MAD2L2, CDC27, TARS2, DDN, CDAN1, PSMD6, SMG7, NUP205, EFL1, GABPB1, MRPL35, MFN2, VBP1, NOL10, TIPIN, DENR, MAK16, DHX9, POTEI, TSEN2, SMG1, BANP, VPS51, MED14, FTSJ3, SRRM2, CYC1, GTF2H3, EIF6, KAT5, TRIM48, DMAP1, DAD1, PTTG1, CWF19L2, RPS7, TONSL, CDT1, HTATSF1, RNF4, RPS12, ATP6V1C1, TRA2B, PREB, EXOSC6, MED26, PSMD8, SNRPD2, PES1, ECT2, SLBP, ATL2, NUP50, SPCS3, TIMELESS, WDR83, PSMA2, CDK7, SRSF3, RPS9, KMT5A, POP1, SRSF11, SNAPC5, DDX39B, CTNNBL1, SPRTN, SUGP1, POLR2E, UBR4, NAPA, GUK1, DDX3X, RFC4, LUC7L3, RPL21, RPL37A, GOSR2, PIK3C3, RRS1, VPS33A, GEMIN8, LRRC37A3, TAF7, MCM6, NUDCD3, MAP1LC3B, BPTF, NAA15, CTAGE9, SRCAP, GNB1L, FBL, NCAPH, GTF3C3, HSPA8, PPIL1, PGK1, RPL23A, COX6A1, SNRNP48, LSM10, RPS8, AFG2A, RPS4X, LAMTOR3, RPL5, NUP98, MRPL45, POLR1E, SCNM1, BAK1, SUPT4H1, NPM1, EXOSC7, WDR5, PSMD11, PCYT1A, NFS1, WDR36, STRAP, TXNL4B, RAD51, YEATS2, UTP6, IK, GTF3A, PTCD3, MRTO4, COX17, NOL6, PAK1IP1, CRIPTO, INTS8, CENPE, CAPZB, RGP1, SHQ1, VPS41, DHFR2, PELO, PLRG1, SPRYD4, DCTN3, POGZ, KIF20A, BRD4, PPAT, MRPS18A, CNN2, SLC3A2, NBAS, NDUFA13, UBL5, BIRC5, HEATR1, NOL8, TTC1, THOC5, PGAM1, RPL8, TRAPPC4, UQCRB, DYNC1H1, RNF8, TUBA1C, ZBTB11, PKMYT1, CDK2, EXOSC8, SPRR2G, PPAN, DTYMK, SLC39A10, NUP107, RPS20, TEFM, VPS35, WDR43, SCAP, PCF11, RPS11, SDHD, PPP2CA, FPGS, MTOR, CTPS1, CENPL, SUPT5H, HSPA5, GTF2H1, WDR77, CLP1, PFN1, NLE1, PPP1R11, RPS6, ABT1, VPS72, ANAPC11, PSMG2, SLU7, TOPBP1, NGDN, ELAC2, RPAP3, AK6, PRDM10, INO80B, DNAJA3, PRIM1, LRPPRC, COPS8, POLR2G, COG8, LSM7, C1QBP, HAUS7, SBDS, ALG1, RPN2, ZC3H3, CEBPZ, NFATC2IP, SAP130, TPR, PTPN23, LSM3, ZNF207, THAP11, NIFK, SOD2, TRPM7, NOC2L, SCG5, URB2, SUDS3, MCRS1, PPP1R7, TIMM10, MRGBP, GNL3, HMGCR, TAF1B, TFAM, METAP2, SRSF10, RPL35A, RPL35, TUBGCP2, PNN, PSMA6, HSD17B10, RBMXL1, SLC25A3, UNC50, VPS28, PPIL4, RBM48, GPS1, CNOT1, ALG2, UXT, PRPF6, PPP1CA, PPP2R1A, PARS2, ELP3, TTC27, PSMB7, SRRT, CSE1L, PTPMT1, USE1, CDC20, BCLAF1, PHF12, POLR2F, SRF, EIF4G1, MYC, GTF2H4, LSG1, TOX4, TMEM258, SMC5, CLNS1A, RPN1, COQ2, CHMP3, HRK, ANLN, POLA1, RAD17, BCL2L1, TSLIG1, NRF1, BCCIP, NMD3, CLTC, NUP133, ELP6, POLE, POLR3B, CHERP, RIOK2, CXXC1, GEMIN4, CCDC86, CSNK1A1, GGPS1, PPRC1, RPE, TPI1, CCT2, EIF3H, ZNF141, COXFA4, PLK4, PPIAL4G, RPP40, MYO1H, RFC3, WDHD1, FAM32A, WDR12, MED29, COPS6, ZRSR2, EIF2B5, PRELID1, LSM11, TFRC, NCAPG2, GINS4, UBE2I, TFIP11, BRD8, BYSL, RAB1B, YTHDC1, YEATS4, CENPI, HSF1, TMA7, HSP90B1, POLR1B, ANAPC15, DPH1, INTS15, RPTOR, TSPYL5, RPL4, DHX37, WDR75, MYBL2, EEF1B2, PRPF8, NOP10, TRIM37, PPP1R8, NRBP1, GAK, TCF7, RPS16, SAMM50, UBR5, SPATA31A6, RPP30, CCDC12, PSMD4, PSMA7, XAB2, CWC25, AATF, IFITM2, RPS19BP1, PDPK1, RACK1, RNF40, U2AF2, XRN1, PRPF19, CNOT9, CSNK2B, CYP4F2, ZC3H18, AAMP, TIMM22, YJU2B, TBC1D28, MVK, EIF3D, NDUFAF1, AFG3L2, MFAP1, ALX3, TAF13, PTBP1, UTP14A, MRPS25, CHMP6, GTF2H2, DDX55, BUD31, PSMG3, ADAT3, NELFE, TOE1, CLSPN, UBE2C, CCDC107, UQCRC1, RPL22, PIP5K1A, NSF, NDUFAF4, KLHL11, RPA1, FDPS, NUP54, PRAMEF18, MRPL34, ACIN1, PHF5A, MBTPS2, RAE1, EIF2S2, EXOSC4, TACC3, POLR1C, RNF20, GON4L, SACM1L, ANAPC5, UBTF, CENPW, NOC4L, ZMAT2, ZBTB17, TAF1D, PDRG1, PRRC2A, GABPA, PCID2, SNRPD1, POLA2, NCKAP1, RPS3, COG4, WDR24, GTF2H2C, CDC5L, CUL1, NUP160, RNPC3, CHCHD4, CDC73, PPIE, GFPT1, HGS, NAPG, LCE1A, SNAP23, DNM1L, COX5A, MRPL58, ERH, CFL1, MAU2, COPB2, KANSL1, GTF2F2, TRAPPC8, EMC4, MRPS21, NDUFS5, MRPS26, ORC3, UQCRFS1, POLR2L, FNTB, NUBP1, NEDD8, FARSB, ARF4, ATP6AP2, PGS1, CTCF, MED12, COPB1, DYNLL1, NUP43, DNAJC17, EIF5, MED1, PWP1, POLR2I, RFC5, CYCS, PFDN1, PSMG4, POLR3K, SRP72, MRPS5, SPDYE1, DNAJC11, HAUS4, XPO5, POLR3F, MRPL19, ZNHIT1, LCE1E, MRPL10, RSL24D1, GTF2B, DYNC1I2, CRCT1, SRP68, RRP7A, TKT, TRMT10C, MRPL28, PRKRA, DDX56, RPL32, CPSF4, CHCHD1, DDX6, RABL2A, BNIP1, POLD3, CMPK1, CCND1, ATP6V1G1, FECH, THAP1, MRPL17, NDUFS2, TPT1, NUP155, RPLP2, PSMD13, RPS29, MRPS2, ZPR1, BUB3, RPLP1, COX7C, ZNF468, KIF23, NSA2, VDAC1, SURF6, DDX47, ELL, HAPLN2, GPX4, DBR1, POLE2, RHEB, EWSR1, OXA1L, RPL34, ARGLU1, RABGGTB, NME2, MRPL36, DDX21, C18orf21, PABPC1, ARMC7, TRAPPC5, UQCR11, EIF2S3, RBM8A, MRPL57, INTS2, SPCS2, PHB2, ZNHIT6, SKP1, TIMM13, NUF2, SEC63, PPP2R3C, COX6C, PSME1, TELO2, SMC6, HDAC3, TBCD, DNAJA1, PRMT1, LETM1, GRWD1, MRPL38, MARS2, ILF2, SYF2, ISY1, CIT, NSMCE2, COX11, LAMTOR2, COPZ1, CTR9, EIF1, TOMM40, NAF1, HAUS8, ING3, CTU2, SKA1, INTS4, PSMA1, FBLIM1, STRIP1, CENPK, PSMB5, HAUS5, JMJD6, PGGT1B, SKP2, CSTF1, RPS23, E4F1, NCAPH2, CCNB1, PSMB4, NUP58, DDX41, CDK12, RBM19, SCFD1, TGS1, CRLS1, HSPA9, BANF1, AFG2B, MRPL14, GPN1, EXOSC9, POLD1, TTC4, SLC7A6OS, PDCD7, BDP1, ALG13, CENPN, MCL1, RFC1, CCDC174, EIF2B2, NSL1, NISCH, WNK1, UBA5, UBA52, MANF, NDE1, DNAJC8, FOXD4, GLE1, CEP131, CLCC1, ANKLE2, MDN1, GTF2E2, OLFML3, SF3B5, LONP1, KPNB1, MED22, POU5F1B, MED9, ATP6V0D1, NUP88, SART1, TUBA1B, SNRPC, NOB1, DTL, DONSON, CHMP7, CTDNEP1, GAR1, KANSL3, MAGEA6, GPR61, SNAPIN, MED28, RPP21, SFSWAP, CLEC18C, EXOSC2, MED6, TNPO3, EIF3E, RPL14, NOP16, KAT8, CNOT3, RFC2, PC, USP17L5, PRELID3B, KANSL2, RAC1, COPS5, KATNB1, DGCR8, NUDC, SRSF1, NACA, DCTN1, NDUFB4, HNRNPC, OSTC, HYPK, RPA3, LCE3A, NPLOC4, LRR1, EFTUD2, HYOU1, FBXW11, POLR1H, AP2M1, SNW1, INTS5, AKIRIN2, DUXA, TCERG1, DPAGT1, UBA2, ERCC2, RBM10, GPKOW, SNRNP25, SNAPC2, ABCF1, TSG101, SOD1, NUP35, UQCRC2, XRCC3, CDCA8, CCT7, RASA4, UBE2N, RPL10A, ELP2, KCMF1, ANAPC1, SF3B1, HARS2, MTPAP, ZNF574, EXOC1, WDR18, LENG8, MRPL49, PYM1, EIF3L, AQP7, HAUS2, NUS1, EXOSC1, TSEN54, BUD13, SF3B4, COX7B, RPAP1, CFC1, MRPS6, PIK3R4, RPL10, KIN, FEN1, YJEFN3, CAMLG, MVD, SRSF2, POM121C, USP39, SRSF6, PPP1R10, NSMCE3, PI4KA, TAF8, EEF2, ZNHIT2, NAT10, ICE2, CAP1, RPLP0, COX5B, KTI12, DDX18, PNO1, CUL2, SMC4, ATP1A1, CCT8, SRP9, FXN, SF1, MED8, RPL36A, LRRC37B, CDC37, KCNJ12, WBP11, UBAP1, GTF3C5, PPP1R12A, CPSF3, WDR70, TICRR, CDC123, PSMC4, HSCB, MED19, TCP1, PAFAH1B1, CRNKL1, XRCC2, MRPL41, RBBP4, ATP6V1A, LSM4, CDC7, ADSL, COQ4, WDR74, NAA30, INTS7, CIAPIN1, OSBP, SUGT1, PNPT1, CPSF2, PKM, MAD2L1BP, TIMCC, EDC4, URB1, NUP85, EIF4A3, TTK, DHX15, KDM8, POLRMT, NDUFB9, AHCTF1, PDCD11, SAE1, AURKB, LCE2B, DNAJC9, ISCA2, ANAPC2, ABCE1, RPL31, RPL11, PPWD1, DUT, SF3A1, HNRNPM, PCBP1, ARID2, MRPS35, INHBE, ZNF492, YARS2, MCM5, INCENP, NXF1, CDC25A, COPE, STX5, IPO11, AURKA, UBA1, HMGCS1, SLC35B1, SNRNP35, DDX54, ETF1, RBM28, GTF2A1, HNRNPL, SLC9B1, SETDB1, SARS2, HCFC1, SGF29, PSMG1, EEF1A1, ABCB7, PPP1R2, TRAIP, TSR1, POLR2D, SNRPF, ARIH1, MT1A, WDR46, STARD7, RBBP8, ATRIP, EXOSC3, DDX23, EMC1, RPP14, MBTPS1, PABPN1, RBM39, TIMM9, NDUFA6, PPIL2, TFDP1, DCTN5, FARS2, BORA, RCC1, PPP1R15B, BACC1, COA5, SMARCE1, TOMM22, SUPV3L1, RBM17, MRPS12, HSPD1, RIOK1, CCNA2, HUWE1, NDUFAF8, FAU, SENP6, ECD, UTP3, IMP3, CKAP5, EMC3, MRPS16, HNRNPK, COPG1, PSMC5, MRPL27, TRAPPC11, DHX36, JAZF1, ADAR, CEP85, DNLZ, PGD, TAF6, WARS2, NKAP, PTK2, CELSR2, CENPC, MED30, ARPC2, MRPS23, PRPF31, POLR2C, RPL9, NOL11, PDCD5, OSGEP, EP400, PSMB3, NDUFS8, HS6ST1, EIF2B4, MRPL18, MTBP, CCNL1, SMC1A, DPH3, IPO13, PPIA, HSPE1, ARL2, COPS3, ZCCHC9, NUCLEOLIN, VTI1B, MLX, RRAGA, TIMM8A, DDX20, CSTF3, MIS12, TAF1, SRPRA, GPN2, EIF2S1, DHDDS, UQCRQ, SMAGP, ELP4, RAD21, XRN2, ZNF676, PRMT5, SS18L2, MRPS7, CD2BP2, TUBGCP4, MED11, THOC7, MRPS14, ACO2, DKC1, TRRAP, ATP2A2, DR1, CTDP1, ELP5, TRNT1, URM1, GLRX5, CA5A, RPL19, VPS52, PRC1, ALDOA, PMF1, CHTOP, INTS6, PSMB1, NBPF3, SRP14, CDCA5, RBBP6, RPS15, ARFRP1, HINFP, CENPT, INTS12, NPIPA5, NUBP2, NOP9, COA7, NUTF2, PUF60, SSB, HAUS1, RPS27A, SNAPC4, YY1, LTV1, ZNF407, RPL27A, DHX8, GBF1, NUP62, C9orf78, TRIAP1, TAF1C, IPO7, GCN1, SASS6, AIRIM, DIMT1, QRSL1, PRPF18, NOP14, PRPF38A, RNMT, NDUFAB1, SFPQ, KDM2A, XPO1, AQR, RPL38, PISD, DDX10, SETD1A, SNRPB2, MYBBP1A, SDHC, TIMM44, YRDC, MRPL32, SDHAF2, POLR1G, PLK1, ACTR1A, EIF4G2, RAD51C, TAF2, DDX52, WDR55, RPS25, PAXBP1, VMA22, ATP6V1D, GEMIN2, SCYL1, PAF1, NRDE2, RPL36, NIP7, PAICS, PSMD1, SUPT16H, NHP2, SPOUT1
Column: 12864_2021_8129_MOESM1_ESM.xlsx-FiPer_AUC-hgnc_id

Paper: PMC8597285 (part 8 of 11)
